Paper: PMC3145652
Source: Rummagene, which extracts columns of genes from supplementary tables. Genes are given as human symbols even where the study used another organism, and not in the table's order.

Column: pone.0022513.s001.xlsx-Table_S1_FDR_851_list-from_DAVID
Caption: discriminating genes, those with >1.2 fold tissue group differences in at least 3 cohorts (**Table S1**)  ANOVA and Fold-change Data for Discriminating Genes in Squamous to BE and BE to EAC Comparisons Across 4 Cohorts. For inclusion genes must show a sub threshold (p<0.01 in SDH-54, Gomes-41 & Greenawalt-102, and p<0.05 in Hao-34, as described in the Methods) false discovery rate (FDR) adjusted p value, as well as a >1.2 fold mean sample group comparisons for squamous to BE and BE to EAC comparisons in at least 3 of the 4 cohorts. Columns A to C contain gene details, columns E to H contain Benjamini & Hochberg FDR adjusted Welsh p values for each study, columns J to M contain squamous to BE mean group fold change values for each study, columns O to R contain BE to EAC mean group fold change values for each study, columns T to W show the number of probes on each chip for a given gene for each study and column Y shows the fraction of studies that meet the p value + fold change requirements out of the total number of studies with representative probes for a given gene.(XLSX)  Click here for additional data file
Genes (815): AAK1 ABCG1 ABCG2 ABHD2 ABHD5 ABLIM1 ACADM ACADS ACKR1 ACP6 ACSL5 ACSM3 ACVR1 ADAMTSL2 ADAP1 ADAR ADCY3 ADGRA2 ADGRL2 ADGRL3 ADH1B ADH1C ADH6 ADH7 ADK ADM AFDN AGA AGR2 AGTPBP1 AIF1L AK3 AKAP1 AKAP12 AKIRIN2 AKR1B10 AKR1C2 ALDH1A3 ALDH9A1 ALOX15B AMD1 AMPD2 AMPD3 ANG ANKMY2 ANKRD10 ANO7 ANTXR2 ANXA1 ANXA10 ANXA4 ANXA6 APOBEC1 AQP3 ARFGAP3 ARHGAP32 ARHGAP35 ARHGAP44 ARL4C ARL4D ARL6IP5 ARMCX3 ARPC2 ASAH1 ASAP1 ASAP2 ASCC2 ASTN2 ATF5 ATP1A1 ATP1A3 ATP2A3 ATP2B1 ATP2B4 ATP5MC3 ATP6V0A1 ATP8A1 AUTS2 B3GNT3 B4GALT1 BAG2 BBX BCAS1 BCHE BCL10 BCL6 BDKRB1 BID BLVRA BMP5 BMP7 BNC1 BNIP3L BRCA1 BRD3 BTN3A1 BTN3A3 BUB1B C1R C1RL CA12 CA2 CA9 CAD CALML3 CAMSAP2 CAPN1 CASP3 CASP6 CAST CBR3 CCDC50 CCDC6 CCL14 CCL18 CCL8 CCNF CCNG2 CCNK CD14 CD151 CD34 CD44 CD93 CDA CDC14B CDC27 CDH13 CDK2 CDK7 CDR2 CDS1 CDX1 CDX2 CELSR2 CEMIP2 CERS2 CERS4 CFB CGN CHDH CHEK1 CHGA CIB2 CKMT1A CLDN11 CLDN15 CLDN18 CLIP1 CLIP2 CLIP3 CNN3 CNNM4 COBL COG2 COL1A2 COL4A1 COL4A2 COL5A1 COL5A2 COL6A1 COL6A3 COQ8A CORO7 CPD CPNE3 CPQ CPSF4 CRABP2 CRISPLD2 CRLS1 CRYAB CS CSRP2 CSTA CTSE CTSO CTSZ CUEDC2 CXCL12 CYFIP2 CYP2S1 DAB2 DACH1 DAP DAPK1 DBP DCLRE1A DDX24 DEGS1 DENND2B DGKA DGKD DHRS3 DKK4 DMAC2L DNAJB1 DNAJB6 DNAJB9 DNAJC10 DPP4 DPYSL2 DPYSL3 DSC2 DSG2 DSG3 DSP DSTYK DTX4 DUSP10 DUSP16 DUSP6 ECHDC2 ECI2 ECM1 EDEM3 EFCAB14 EFHD1 EFNB1 EFNB2 EFS EGFL6 EHBP1 EHD3 ELK1 ELK3 ELL2 ELOVL5 EMP1 EMP2 ENPP1 ENTPD1 ENTPD3 ENTPD5 EPB41 EPB41L2 EPB41L3 EPB41L4A EPHA2 EPHB2 EPN2 EPS8 ETHE1 ETV6 EVPL EXOC6 EXTL2 EYA2 F5 FADS1 FADS3 FAM13A FAM169A FAM171A1 FAP FARP2 FBLN5 FBN1 FBP1 FBXO34 FCER1A FCGRT FCHSD2 FCN1 FDFT1 FER FES FHL1 FILIP1L FKBP11 FKBP9 FLRT3 FLT1 FMOD FNDC4 FOSL2 FOXA3 FOXF2 FRY FRZB FUCA1 FUT8 FYN FZD5 GAB1 GAD1 GADD45B GATA4 GCA GGT5 GJB1 GLA GLT1D1 GLUL GM2A GMDS GMPR GNA11 GNA12 GNG11 GNG12 GOLM2 GOLPH3 GPC1 GPC4 GPD1L GPNMB GPRC5B GPX2 GRAMD1A GRB10 GRHL1 GRINA GRK5 GRN GRPEL1 GSTA4 GUCY1A1 GUCY2C H2AZ2 H2BC21 H3C15 HABP4 HACD3 HADHA HCLS1 HECA HECTD1 HERPUD1 HES2 HLA-A HLA-C HLA-DQB1 HLTF HMGCS1 HMGCS2 HNF1B HNRNPM HOMER1 HOXB6 HOXB7 HPGD HRAS HS2ST1 HS3ST3B1 HSD11B2 HSD17B2 HSP90B1 HSPA4L HSPB8 HSPG2 HSPH1 HYAL1 ID2 ID3 IGF1R IGFBP7 IL18 IL1B IL1RAP IL6ST INPP5J INSIG1 IQCK IQGAP2 IQSEC1 ITGA2 ITGAX ITM2C ITPK1 ITPR2 ITPR3 ITPRID2 ITPRIP ITSN2 JOSD1 KANK1 KATNIP KCNE3 KCNJ15 KCNJ8 KCNN4 KDELR1 KDELR2 KDELR3 KDSR KHDC4 KIFC3 KLC1 KLF4 KLF8 KLK11 KLK13 KRT1 KRT20 KRT4 LAMA3 LAMA4 LAMB1 LARGE1 LATS2 LDAF1 LDB2 LETM1 LETMD1 LGALS1 LGALS4 LHFPL2 LIPF LOX LOXL2 LPAR6 LPGAT1 LPIN1 LRP3 LRRFIP2 LTA4H LTBP1 LUM LYN LYNX1 LYPD3 LZTS2 MACO1 MAF MAFB MANBA MAP3K6 MAP4K4 MAPK1 MAST4 MATN2 MAX MBNL2 MBOAT2 ME2 MECOM MEIS1 MET MFHAS1 MGAM MGAT4A MGLL MICAL2 MICAL3 MKNK2 MKRN1 MLLT3 MLX MOB3B MOGS MOSPD1 MPZL2 MRPS6 MSH5 MST1R MSX2 MTF1 MTFR1 MTHFD1L MTMR1 MTMR11 MTSS1 MUC3B MUC6 MUTYH MYO10 MYO1A MYRIP N4BP1 NAMPT NAPA NCK1 NCOA1 NDRG4 NEBL NECTIN3 NEDD9 NEO1 NFAT5 NFATC4 NFE2L2 NFKBIA NLE1 NME6 NMT2 NNT NOL7 NOMO3 NOTCH2 NOTCH3 NPDC1 NPEPPS NPRL2 NR1H3 NR2C1 NR2F2 NR4A2 NRBP1 NT5C2 NT5E NUCB2 NUP214 NUP62 ODC1 OSTF1 OXSR1 P4HA1 PAG1 PAIP2B PAK1 PARP14 PBXIP1 PCSK7 PDCD4 PDIA4 PDIA5 PDZD2 PEA15 PELI1 PELO PEX11A PGD PGM2 PGM3 PHACTR4 PHC2 PHLDA1 PHTF2 PHYH PHYKPL PI3 PIGN PIGR PIM1 PIP5K1B PKIG PLAAT1 PLAAT3 PLAU PLCB4 PLCL2 PLD1 PLD2 PLEK2 PLEKHA3 PLEKHH1 PLEKHO2 PLK3 PLOD1 PLOD3 PLP2 PMM1 PMPCA PODXL PPARA PPFIBP2 PPL PPP1R13L PPP1R8 PRDM2 PRKACB PROCR PROM1 PRPF18 PRPS2 PRSS21 PRSS23 PSMA7 PSMB9 PSME2 PSTPIP1 PTGER2 PTK2B PTPN13 PTPN18 PTPN3 PTPN6 PTPRJ PTPRN2 PTTG1IP PUDP PUM3 PXDN PXMP2 PXMP4 PYCR1 PYGL RAB11FIP3 RAB17 RAB23 RAB27A RAB31 RAB40B RAB5A RABGEF1 RAD23A RARG RARRES1 RASAL2 RASGRP1 RASSF1 RCAN1 RCAN2 REPS2 RETREG1 RGS1 RGS12 RGS14 RGS16 RGS2 RGS3 RGS5 RIF1 RIT1 RNASE1 RNASET2 RND3 RNF141 RNF149 RNF34 ROCK2 RRAD RRBP1 RTL8C RUNX1 RUNX3 S100A7 SAMD4A SASH1 SCEL SCMH1 SCOC SDCBP SDF4 SEC16A SEC22C SEC24D SEC31A SEC62 SEL1L SELENBP1 SELL SERPINB1 SERPING1 SERPINH1 SERPINI1 SERTAD2 SETX SFXN3 SGPL1 SH3GLB1 SH3KBP1 SHC1 SIK2 SIM2 SLC11A2 SLC12A6 SLC12A7 SLC1A3 SLC25A37 SLC26A6 SLC2A1 SLC35A1 SLC35D2 SLC37A1 SLC39A7 SLC39A8 SLC43A1 SLC45A3 SLC4A2 SLC5A6 SLC67A1 SLC7A5 SLC9A1 SLC9D1 SLPI SMO SMTN SNAI2 SNX27 SOBP SOD3 SOX4 SP1 SP110 SPAG9 SPARC SPART SPATA13 SPINK1 SPON1 SPPL3 SPTBN1 SPTBN5 SPTLC1 SRP72 SRSF5 SSR1 SSR3 ST3GAL5 ST6GALNAC2 ST7 STARD10 STAT1 STBD1 STIM2 STK4 STMN2 STOM STX2 STX3 SULT1A3 SULT1C2 SUMF2 SUN1 SYBU SYVN1 TBC1D2B TCFL5 TCIRG1 TCTA TDP2 TF TFF1 TFPI TGM3 THBD THBS1 THSD4 TICAM1 TIMP1 TJP3 TLE5 TLN2 TM9SF2 TM9SF3 TMED3 TMEM131L TMEM181 TMEM184B TMEM38A TMEM44 TMEM54 TMEM65 TMEM87B TMEM97 TMOD3 TNFRSF10B TNFSF12-TNFSF13 TNIK TNPO1 TNS3 TOLLIP TOM1L1 TPCN2 TPD52L2 TPM1 TPMT TRIB2 TRIM13 TRIM26 TRIM29 TRIM54 TRIP10 TRPS1 TRPV2 TSPAN1 TSPAN3 TSPAN6 TST TTC39A TXN2 UACA UBE2G1 UBE2G2 UBL3 UBN1 UBTD1 USP34 USP46 USP6NL UVRAG VAMP3 VAT1 VCAN VIL1 VILL VNN1 VPS4B VRK3 VSIG2 VWA5A WASF1 WASHC4 WBP1 WDR1 WDR26 WSB1 WWC3 XK XPNPEP1 XPR1 XRCC5 YWHAH ZBTB5 ZFAND5 ZFR ZNF148 ZNF184 ZNF212 ZNF473 ZNF827 ZRANB1 ZSCAN9
